Gene lists read by software from the paper's tables and supplementary files (Rummagene). Names were converted to human gene symbols, whatever the organism studied; row order is not kept.

Genes (1950): CBR4, CLK4, CRADD, AFF4, DNAJC25-GNG10, BAZ1A, KBTBD8, TG, METAP2, XYLT1, MINDY2, REV3L, NAP1L4, COG8, ATP6V1H, NRN1, VPS13B, AMMECR1, IMPA1, FNBP4, GTPBP10, GPATCH11, SLC35B4, CDHR3, YBX3, ENDOD1, PPAT, POLR1D, STK39, AMACR, RELCH, PARK7, VPS26C, USP1, ITFG1, WDR33, TXNDC12, RBMS1, NID2, MSL2, KBTBD3, PHF19, CEP63, ANP32E, CARNMT1, NFATC3, DAAM1, STARD7, ARK2N, TFRC, SENP5, CEPT1, MTREX, CREB3L2, ZNF777, NOP14, ARL3, TIPARP, AHI1, IKZF1, FNDC3A, IFIH1, FRY, TMEM267, NDUFS6, ASPM, CAND1, MTR, AGTPBP1, SC5D, MSRA, NVL, CDC42SE1, GEM, TSC22D2, PKP4, PRRG4, HSDL2, SPEN, SPIN4, DHX29, DUSP1, TMEM123, LRRC8C, STARD4, PLCB1, WASF1, RBX1, MEX3C, EXOC2, DCBLD1, PMS1, AASDHPPT, PRKAA1, MAML3, UTP3, JMJD1C, PRPF39, XPA, UBASH3B, TNFAIP8, PTMA, DECR1, PRICKLE1, CMC2, CEBPZ, ALG6, GABPB1, POGLUT3, ISCA1, RIC1, ABCE1, TIGD2, BMP2K, FANCL, TMEM230, KCTD3, TATDN1, FAM135A, ZSWIM6, C6orf120, TYW5, FAM177A1, RBBP8, LMBRD2, SMYD5, PPP3R1, NEDD4, PPM1B, FBXO42, TIA1, UBAC2, PJA2, POLR1F, CILK1, PGM2, STK38L, SMARCA5, ZFAND1, HTR7, CDK17, FBXW11, CCPG1, AK5, SLC35F5, SLAIN1, AP4M1, KIF5B, ST7, ZC4H2, C2orf15, UBXN2A, FHIP2A, ATR, RDX, MTMR6, ADAM9, PLPP5, SATB1, SMAP2, RRAS2, BCAS4, PGRMC2, FIP1L1, NRIP1, EIF4E, PPA2, BORCS5, MKRN2, FBXO34, BICD1, PCDHGA10, ABCD3, SMC4, SQLE, CFLAR, TNKS, SETDB2, ORMDL1, FNIP1, WNK1, ZFP36L2, KLHL20, TNRC6B, SETD5, SMIM14, PRP4K, AFTPH, DTWD1, ITPRIPL1, DCLRE1A, TEX10, ANKHD1, NHLRC2, NSL1, CEP120, USP53, RNF149, GTF3C4, ANXA2R, RHBDD1, CCDC122, ANKHD1-EIF4EBP3, FNBP1L, NNT, ITPR2, NAF1, TPST1, C8orf76, KIF20B, SLC12A2, ERV3-1, BTBD1, MFSD11, CCNYL1, SMCHD1, KDM6A, NEMF, SPIDR, CD55, ANKRD42, PDSS1, ST8SIA4, PHF10, MAPKAP1, YWHAZ, SPCS1, CHCHD1, ACTA2, RUNX1, TATDN3, KIAA0825, TNKS2, GUCY1A1, TIFA, PCDHGB2, SARAF, ITGAV, DBF4, CCNJ, GCFC2, RNF19A, PLD1, TRAK2, MYO10, GNAQ, SCCPDH, SYNCRIP, ENTPD5, EVI2A, DIS3, PCDHGB1, NSD3, PLPBP, MTCL1, NEK1, IRAK1BP1, NFYB, PPID, MRPL18, H2BC5, CHIC2, TM2D3, NOG, NDUFAF6, RAB33B, BCAT1, CCDC69, ALG2, BYSL, HBEGF, SDHAF3, TTC21B, LPIN2, HPS3, HADHA, CDC40, TFDP2, B3GALNT2, HERC4, FBXO45, ERBIN, PIGF, NCOA2, KLHL24, FNBP1, ATOSA, NUP88, SMC6, FNIP2, ZSCAN9, IKZF2, CDPF1, CDK5RAP1, ZNF280D, CHD7, CRAMP1, CALHM6, RNF139, PRPF38B, PSMD12, BRIP1, CPSF6, TBC1D5, IBTK, RNMT, ADRB2, DDX60L, NRP1, CAAP1, UBP1, FKBP3, TYMS, SYNJ1, PHTF2, PRELID3A, PTCH1, HDHD2, DAD1, FRS2, NPC1, INTS9, ERC1, CHPT1, DGKD, MEIS1, NAB1, TARBP1, HIPK3, NKIRAS1, PDE3B, NBAS, DMTF1, CPEB2, PCMTD1, DCAF6, ABITRAM, DCUN1D5, ADH5, MON2, ARPP21, SINHCAF, ETS2, IQCB1, POLR3G, ZFR, ZFP82, BACH2, PTGER4, SLC71A1, APBA1, CCN2, PCM1, AARS1, TUBA1B, ASAP2, PTPN12, NEMP2, CCT4, WDR27, CSPP1, STYX, ADAR, IGF1R, CCDC7, VLDLR, WBP4, AGO3, SRD5A3, PPP3CC, SEC22B, PRDM2, ASCC3, PLAA, STT3B, TBC1D8, DSTYK, MACF1, ZMPSTE24, OSR2, AFDN, GLT8D1, ATP5IF1, MRPS30, PHLPP1, BCL6, KAT2B, UBE2K, GGH, VGLL4, TM9SF3, FAM120A, PAK1, CCSAP, C2orf42, ADAM10, FGF9, DNAJB6, BAZ2B, INTS2, HEATR5B, FRMD4B, PPP1CB, TAF6, DSCC1, CCDC34, PRRC1, ARNT, PIP4P2, HIF1A, RERE, MARK1, CBLB, NUDT3, DERA, ZNF410, RBM25, ANKRD50, NADK2, FCHSD2, GPSM2, MAP3K1, RPS27L, MRPL36, RORB, HENMT1, ELOVL5, MCL1, BCL11A, ZC3HAV1, TRANK1, IL6ST, SNX25, NOA1, BLTP3B, BCAP29, ATAD2B, UGDH, CD164, FAM3C, RAG1, GPATCH2, MBD4, TPGS2, SCML4, RNF168, NIPSNAP3B, XPR1, MYC, MAPK14, GSR, LNP1, SNX16, ATP8A1, SLC35G2, UBE2H, TRIM14, STAT1, MYCBP2, RNF146, CCDC6, NUDT15, MTIF2, PPP4R3B, CLCN6, ITGAE, H2AC11, PRKCE, RARS2, ATP6V0C, AMD1, RCHY1, CPLANE1, ICA1L, SMAD1, HAAO, PTBP3, USP43, ACO1, DNAJC25, ZBTB41, FAM162A, RESF1, FH, ARHGEF6, USP13, TAF4B, NF1, SKP1, ZNF655, METTL9, EIF2AK3, HDIP1, PTPRC, LYPLA1, SNX13, TNFSF4, ANGEL2, KIF18A, USP33, HSPD1, TTC3, UBXN2B, N4BP2, NCBP1, QSOX2, TMEM220, TMEM60, CNOT11, GPR63, DNAAF2, EPB41, MYB, TMEM165, CCDC81, ZNF786, BBX, THAP2, RTN4IP1, ATG10, NR6A1, KAZALD1, UBA5, KCMF1, FUT8, SHTN1, TSLIG1, RALGAPA2, LIG4, TXNDC9, PIBF1, AK3, RAP2A, CENPE, AMDHD2, CDKN1B, FAIM, VAPA, LBH, ARHGAP18, CGGBP1, SLC25A3, NEK9, TRAF3IP2, SAMD4A, TDRD3, CHST11, STBD1, MRS2, PCDHGA12, CDCA2, TUBGCP3, PICALM, NAA38, WDR53, ANO6, TNPO1, DRC8, SNX30, TGS1, RCL1, RPL5, YY1, MRPL13, USP39, ZNF846, GABPA, PPM1H, NT5E, SLC35A3, PRDX6, ARHGEF7, ELMOD2, BLOC1S5, ZNF143, CLASP1, PAX5, SLMAP, DEPDC1, EXOSC7, MAN2A2, MRPL39, PBK, FOXJ3, SMC2, CD70, ZDHHC3, N4BP2L1, DHRS7, GIN1, SYPL1, APBB2, OSGIN2, PARP16, FRAT1, CTBS, PPP2R5C, WDR76, SMPDL3A, FBXO8, NARS2, SPCS3, RO60, HMGN3, ACBD5, PDLIM1, APBB1IP, CDC73, PITPNC1, PAK2, TWIST1, FNTB, NFE2L2, UBL3, ZNF589, ZNF638, SLC67A2, TP53I13, RUNX2, TBK1, RBM26, SPATA13, ZNF507, PSMA1, FDFT1, CDKN2AIP, OSGEPL1, BLTP3A, IFNAR2, CEP350, SLC11A2, PARP12, FLT3, JARID2, USP47, LEF1, MID1IP1, SKAP2, MAN1A2, PARP8, APIP, MIDEAS, TSC22D1, CIP2A, MND1, ITSN2, XRRA1, ME2, YTHDF3, TBC1D2B, LYSMD2, ROCK1, AASDH, FANK1, MLLT3, RAVER2, LIMA1, XKR4, MBIP, PGM3, ZHX1, LRRC1, ASAH1, RNF145, LCLAT1, PTEN, FAM43A, SLC25A36, FAM8A1, HLX, BPNT2, CEP85L, MARVELD1, FBXL4, BAG2, PARP4, MYO18A, AHCTF1, TMEM70, UBC, IVNS1ABP, ITGA4, KLHL13, PPM1L, TRIM8, MAML1, RUFY3, SESN1, HLTF, EDEM1, YWHAG, UBE3D, STXBP5, PCGF5, GLMN, MLLT11, BTF3, TMX1, SLC7A6, PGBDF, NHLRC3, SREBF2, SMAP1, PCDHGC3, SHLD2, TMEM41B, JADE1, CCNE2, HADH, ORC5, MRPS27, ALG5, PHIP, ARAP2, C2orf69, HSF2, UQCC3, E2F7, LNX2, PRIMPOL, UBR3, TOMM70, ANKAR, REL, UNC50, PPP3CB, SRP54, TUT4, CDC27, SELENOT, ARGLU1, TRIP12, HINT1, ATP5PF, NDUFC2, MEMO1, PCDHGA6, NDUFAF2, DCAF10, NDUFC1, WDR26, MYL12A, BTAF1, FBXL5, DIPK1C, WWC3, FAM120AOS, RB1, TRAF6, PCNX4, SMYD3, TMPO, EMB, ANKRD17, ECPAS, EEA1, HOXA7, HHEX, TBX18, HEXIM1, TRIM4, FAM227B, MOB4, CIITA, CCNY, PHF11, PIGY, FAS, ARFGEF1, PKD2, PSPC1, SMYD4, PTDSS1, XBP1, OTUD4, NUDCD2, NEGR1, STIM2, FRYL, SEC61B, MBNL1, SLC35E3, PCDHGA8, PCDHGA4, CISD1, KLHDC2, ZBTB25, ABRAXAS1, CDK9, SERINC5, TAF2, SLC25A13, METTL21A, SRPK2, DDB2, CEP78, SDCBP, HASPIN, PCDHGA2, TBC1D19, DLAT, PRMT3, DENND1B, HADHB, TMEM131L, LAPTM4A, CAPN7, HMBOX1, SOD2, CITED2, PTK2, TRUB1, H2AX, USP38, IMMP1L, DYNC1H1, MTHFS, PPP1R3B, NCK1, PELI1, SLC35G1, PCDHGA11, CERS6, IFT80, MED28, UBXN4, ERCC6L2, GANC, JAK2, HEXA, ATP11B, EXOC6, TRIM25, ZSCAN25, PAXIP1, DIP2B, STK17A, MYO5A, MBNL3, AP3M1, FNTA, SRSF8, ATP2A2, CHCHD7, PCDHGA9, PDHX, RIPK2, EPB41L2, REV1, MAP3K14, ASAP1, RBM15, LUC7L2, CAMK2D, KIAA1958, ARSK, GPR137C, C9orf85, NDUFB9, ABRACL, ARL15, GLE1, LAMP1, PARP15, CNST, TTC7A, EXOSC6, FRMPD1, TCF12, MTBP, RAD51B, HERC6, WRNIP1, SKIC3, GPCPD1, GALK2, R3HDM1, TRPS1, TCEA1, GAB1, SRSF2, MGST2, C21orf91, DGUOK, TMEM64, BAG4, INPP4B, AVEN, BRWD1, SACK1D, KMT2A, HERC1, ACAD11, HMGB1, NUBPL, LSM14A, KPNA4, UBE2J1, FZD3, SKIDA1, ARL6IP6, RASSF1, KIAA1328, PCNP, RABGAP1L, LAMP5, LRRC34, ACAA2, GGPS1, UBQLN1, ATAD5, CHD9, STAMBPL1, ATAD2, VWA8, EIF5B, NELFA, CEP83, AFG2A, LRRC8D, UQCC6, TP53BP1, CNOT6L, TDP2, AMOTL1, RAP1GDS1, SELENOI, FAM78A, AGPS, SYK, GCLM, PLEKHG3, DOCK7, PPTC7, TSTD2, PPP3CA, CWC27, SOCS2, SCARB2, DLGAP5, PPHLN1, UBE2D1, ZDHHC21, E2F5, RNF125, RPL15, NUSAP1, MMS22L, MFSD1, AKIRIN2, IGHMBP2, PALLD, LEMD3, PLXNC1, METTL15, SSBP2, ZMYND12, SND1, STAM2, KDM1A, ARHGAP10, GPR150, ATG12, PDCD6IP, E2F8, PRH1, ZNF277, STXBP5L, TGFBR2, GAB2, RAD21, SPAG1, CHEK1, DCPH1, NSMAF, ULK4, SGK3, TMEM243, VRK2, HMMR, EZH2, PCDHGB5, VPS33A, CBFB, PTGES3, LOC728743, BBOF1, DOT1L, SCAF11, NDUFAF7, CCDC149, CDC42SE2, RCBTB1, NBPF1, SLTM, PBX3, MTPN, ATP5F1A, CD109, SERBP1, LSM1, CRIPT, ACSL3, BLOC1S4, CCNL1, QTMAN, MTCH2, BCL2, EAF1, IPMK, SNTB1, MTERF3, TNFRSF11A, AFF1, EIF2A, KLHL42, TMEM38B, SLC44A1, RNF170, PET117, ZNRF1, BLK, EPC2, MED30, SOS2, CDK19, NCOA7, MANBA, OTUD1, FBXO4, IVD, IDE, INTS14, NLN, PDF, DNAJC21, MEST, TEX2, ITPRID2, GRIN2B, ATL1, CDK14, PSMD6, RAD52, PDPN, AUTS2, PDE4DIP, DTX3L, PCDHGB7, SEC31A, LRRCC1, EXOSC8, SLC25A40, NLRC5, ARID1B, MAGI3, ANAPC5, AFG2B, SPCS2, TBC1D14, RBBP5, DZIP3, CENPC, TSGA10, POFUT3, FMNL2, CCNT2, DPYD, RAF1, PALM2AKAP2, DLG1, PPP4R3A, ARID4A, FAM114A2, TMEM169, SUPT3H, SRI, HOMER1, MGAT2, EEF1AKMT1, AKAP9, CCDC138, ZEB2, ATE1, GOLPH3, PABPC4, NR3C1, RUSF1, COMMD10, PLAG1, WDR91, CDKN2C, DPYSL2, PIGK, MTO1, SIDT1, TPX2, TOR1AIP1, ANKRD37, ARL14EP, MCTP1, RNASEH2B, C4orf33, CMTM7, FBXO36, SRP9, ASB3, MAX, HNRNPF, MED13L, PPIC, ZC3H13, CTNNAL1, PM20D2, TOPORS, TXNRD1, ARHGAP5, FBXO5, AAK1, CEP55, ZFYVE9, TOR3A, MIS18BP1, DNAAF10, PAG1, MIMS1, TTC39C, TNPO3, EXOSC3, DYRK1A, CPD, KCNH6, STK26, ZC3HAV1L, SETD7, PECR, PDE7A, BAHCC1, KIF23, AKT3, ZNF696, EIF4H, NUDT6, ADSS2, SECISBP2L, RPAIN, NOL7, ANAPC13, PLEKHM3, HACD3, HNRNPK, SPATA17, PIGN, ARID2, FAHD1, CHRM5, GATAD1, EPM2A, SEPSECS, PPP2R1B, MAPRE2, PARP14, SPATS2L, TWF1, HOOK3, TLK1, GAS7, UVRAG, GRSF1, KRIT1, PCDHGA1, ZC3H12C, LRR1, SLC16A1, PDS5B, ZNF398, PREPL, PDS5A, PLPP1, CMC1, ACBD3, CENPP, COQ8A, BCLAF1, FBXW4, FAM133B, VILL, DNAJB14, MCFD2, STK38, KCTD9, PCDHGB3, DCK, CDKN3, APPL1, HNRNPR, ZBTB1, CACNB4, PROSER1, THUMPD2, JKAMP, RAPGEF1, DNAJB9, FBXO33, DHX30, ZZZ3, ECI2, ZNF592, APC, CEP170, LYN, PKIA, CCNB2, ELF1, UAP1, ELOVL6, PINX1, CDK8, LPXN, PEX2, ZMAT3, TRMT9B, TWSG1, MAP3K5, DONSON, AOPEP, CYBRD1, MAP3K8, PRR4, CYFIP1, TMEM117, TAPT1, EFR3A, MANEA, SLC35A1, ASPH, MIA2, MACIR, GFPT1, POLH, H2BC11, ZNF346, ERMP1, PODXL, RFC1, SETD2, KLLN, FEM1C, ATP6V0D1, MEIS2, LMNB1, SDCCAG8, KLHL15, CYTIP, FOXO1, IFT88, ATP10D, FRMD4A, MAP3K20, TPD52, POLR2B, MTHFD2L, AKAP13, C18orf54, TTC32, NFKB1, ZRANB3, OPA1, CD274, ZFP30, DNMBP, MTDH, ARSB, SMAD9, SFXN2, LETM2, SIAH2, MGAT5, DDHD1, PAIP1, RAP2B, ACBD6, SYT1, STEAP3, XRN1, ZCCHC8, COX6C, WIPF1, SAV1, ANKRD46, RBM33, VAV3, PCDHGA5, STX17, MED20, DIS3L, FOXP1, HECTD1, ST3GAL3, TRIM33, IRS1, NAA16, TCP1, CASP8, FKBP5, SMARCE1, LARP1, ARL5B, SPIN1, TOP2B, PITHD1, REEP3, COA5, TRPM7, PXT1, STRADB, IGF2BP2, PSMD14, PCDHGA7, ZNF670, OXCT1, PNMA1, EXO5, LIPC, IFT56, AP1S2, DDX31, SPRY2, OSBPL1A, MAP4K5, PHC3, S1PR1, SPIRE1, RBM48, OPN3, TMEM168, ZC3H14, SLC35A5, TRAPPC12, TMEM245, BTG1, TOP1, SIK2, RNF220, WASL, RAP1B, DNM1L, AASS, FBXO11, WDFY3, HSD17B12, MBOAT1, EGLN1, PPP2R5A, RPL36AL, L3MBTL4, MELK, DOCK4, NIPAL2, EFCAB13, ADGRF3, LMO2, L3HYPDH, CNOT2, PLAC8, DOCK8, RIF1, DEPDC1B, DUSP22, NAA30, TEX30, NXPE3, SOS1, PCBP1, RCN1, ZMYND10, EAF2, PAPOLA, FUT4, CDKN1A, MED13, THAP5, ITPKB, FBXW7, MPZL1, LRIG1, SPTBN1, RASSF3, PRDM1, RINT1, ZNF148, SGPP1, EBF1, LNPEP, ESYT2, HSPH1, ADAM17, RGL1, PCDHGA3, H2BC12, USP24, ATXN7, MAEA, PROM1, ITM2B, ZCCHC7, FLI1, MTERF4, PIK3CD, TMEM41A, NREP, DBR1, ARPP19, HDDC2, NUDT9, ZCRB1, KIF11, NCBP2, CENPN, ZFX, ZFC3H1, ZNF639, OCIAD1, ATRNL1, UBTF, TBCC, EID2B, SLA, UQCRC1, NR2C1, MSI2, CCNC, MIX23, SKP2, USP45, RSBN1, UHRF2, KCTD20, VDAC1, MAT2B, DR1, GLRX5, KIF2A, PGBD1, RBM28, CLASP2, P4HA1, FAM91A1, MLH1, RBM12B, FEM1B, AP4E1, RAD51AP1, TRA2B, MPC2, HS2ST1, TTBK2, CGAS, PRMT9, ZNF800, SLC1A4, CEP76, RBBP4, MAGI1, ZBED5, ORC3, NUP58, CAPSL, G3BP1, RALBP1, PIGP, FANCM, B3GLCT, UBXN7, KMT2E, ZNF516, SCLT1, CUL1, CCL28, LEPROTL1, CERT1, HOXA9, XPO5, ENC1, THAP6, ARL9, ATP1B3, GDI2, IRF2BP2, CHAC2, ADAM22, ACAT1, ZBTB10, KCNMB4, IL17D, LCA5, POLE2, GNG5, C1orf53, ATP2C1, CDC50A, CELF2, RWDD4, CASP3, PYCARD, CDC25A, GADD45A, RAB12, QRSL1, GORASP2, LIN54, CLOCK, FAF1, GEN1, RWDD2A, TRIP11, CRTC3, SENP6, LRRK1, GALC, KRAS, GRB2, THAP1, RIOX2, PIGL, NPAS2, RANBP9, RWDD1, TXNDC16, MKLN1, REST, SKA3, RSBN1L, DRAM2, ZNF292, AP5Z1, EFNB2, WDR11, AP3S1, ZBTB35, MFAP3, EIF3E, PDLIM5, APOLD1, AEBP2, ADK, HMBS, MCUB, RPAP2, DOK3, ZMYND11, VIRMA, MAD2L1, LHFPL6, NCAPG, PSMG2, VPS37B, IFT122, ELP4, PMAIP1, PDIA4, HNRNPA0, METTL6, ALDH5A1, ARID4B, TEFM, EDEM3, MPHOSPH10, CPSF2, ST7L, CXCR4, CDK6, SLAIN2, RRM2B, PTPMT1, PGGT1B, PROS1, OIP5, ESCO1, ABHD13, MRPL21, TBC1D31, KLRK1, IFT74, PTPRR, RCAN3, CHORDC1, PEX39, LDLRAD4, MOV10, REPS1, KCTD12, ZHX2, KLHL11, GNB4, CASD1, STARD9, EPM2AIP1, SFT2D3, GPR180, NDUFB1, IL15RA, CRTAP, ZNF397, DPY19L4, PLEKHF2, CCDC88A, AGL, PNP, SESTD1, KCNQ5, SLC38A1, PARP9, PELI2, AGPAT5, SLC22A16, HSD17B11, ATP6V1C1, DDHD2, GPBP1, PTPN14, BCR, HIBCH, GRK4, GLRX2, NIN, UHMK1, DTNB, HNRNPU, SEC24B, GREM1, ZNF33B, AZIN1, PHTF1, MMP14, PLCL2, ZFP91, KIF16B, VPS13A, CDC37L1, COX18, ZSCAN26, KAT6A, MTMR2, SLFN11, LMO4, MRPL57, TSHZ1, SLC25A32, NFAT5, DICER1, SAR1B, ERG, RREB1, TMEM131, UCK2, DOCK11, MRE11, HMGB2, MINPP1, FBXW2, TRAPPC8, PAN3, GTF2E2, GNPDA2, GLUD1, PHKB, ERAP1, C15orf61, XRCC2, PRPF40A, MAN2A1, CAPZA1, DPT, ECHDC1, SLC9B2, HIVEP2, GALNT7, ERLEC1, BCOR, HAGH, SSH2, ASH2L, EEF1A1, ADIPOR2, IRAK3, TBC1D4, CCDC148, STAG2, RHOH, TMEM50B, SOX4, ANAPC10, YAF2, PMPCB, ARL6IP5, IGF2BP3, GMPS, CDK13, BCL2L11, ERO1A, LRCH1, PCDHGB4, PFN4, SGO2, ETNK1, SRSF11, DOP1A, ZFHX3, IRF2, ERCC8, ZC3H15, NOL8, ME3, PUS7, FOXJ2, LPAR6, PPCS, H3-3A, SLC39A10, ANKIB1, MTX2, ASNSD1, PRSS12, SGTB, ARID5B, WTAP, WT1, KLHDC1, TES, CNIH1, TXNDC15, BMPR2, STK17B, PSMC2, TMEM62, HSPE1, DCAF13, ABHD17B, RAPGEF6, OTULIN, NAA15, VPS54, NIP7, PEX3, GALNT2, RAB2A, DTD2, CD24, MOB1B, NIPSNAP3A, DCAF7, TMEM65, RB1CC1, NAPEPLD, CD38, INTS8, GLG1, ADAT2, CD47, PDE12, PEX1, SLF1, WDFY2, SLC30A5, FERRY3, SLC39A8, RNF135, CACHD1, SERP1, RASSF5, HINT3, RHOBTB3, SYNJ2BP, AP3B1, ARLN, LRRC58, TMF1, VEZT, HOXA10, C3orf38, CTSC, QSER1, ANKRD40, GPR18, POLK, SMARCA2, ZSCAN16, ZBED11, HP1BP3, TFB2M, CEP192, CRISPLD1, NCOR1, DERL1, ZNF326, GLS, ATXN7L1, SHPRH, CEP44, DIPK2A, IER5, TRAPPC11, DPH5, CAB39L, ATG3, KDSR, GXYLT1, NIPBL, RNF34, HMGA2, ABHD15, HNRNPD, RWDD2B, CTCF, LACC1, TRRAP, C14orf93, H4C9, TTL, NEK7, ETV6, BRAF, LATS1, RMND1, DCP2, UBN2, KCNK12, CCND3, PIK3CA, LRRC2, SAP30, MAP4K3, HBB, ZBTB40, COCH, CLEC14A, PRKCH, ANKRD13C, TMEM68, ZNF518A, MRPL19, TTC14, PCDHGB6, MGAT4A, ABL1, RCSD1, NOCT, IFIT5, LRRC28, CTBP2, AZI2, FAM111A, RNF10, L3MBTL3, LARP1B, TRAPPC6B, IGFBP7, FGD6, MKI67, EOGT, LRRFIP2, PRDX1, PPP1R12A, DNAJC15, RRAGC, FBXO28, DCAF16, HEXB, RAB14, ENTREP2, LSM6, AKR1B1, COPS2, BCL7A, ANKRD26, VCPIP1, POPDC1, F2R, VPS36, NSMCE3, CREBZF, ALCAM, MDFIC, RMI1, TRIM24, TMEM87A, KTI12, TTPA, HEXIM2, DMXL1, EBAG9, PSMG1, RC3H2, TMA16, DNAJC2, SREK1IP1, RICTOR, MCEE, ZKSCAN8, NUMA1, GPR176, RIGI, CRKL, ATL2, MTHFR, ATXN1, IARS1, WEE1, MTF2, PMF1, GOLIM4, CAT, CAMKMT, GPX7, UFL1, SCAMP1, DSE, ABCB10, NSD1, UCHL5, USP6NL, ZCCHC2, FGFBP3, TICRR, ANKRD49, HPSE, ELP1, ARHGEF10, C9orf40, RCBTB2, TM2D2, PURA, KPNA3, EPC1, MEF2C, MBLAC2, RBM43, RAD54B, KHDC1, EYA1, GDF11, ACOT13, TNFSF13B, RRAGA, MAPK6, PAICS, MEF2A, PNO1, C5orf24
Column: mmc1.xls-MLLN_prom_RS411-MLL_body_RS411
Caption: (Figures 1B–1D). We identified 603 gene targets that met all three criteria (Figure 1D; **Table S1**)  Table S1. MLL-AF4 ChIP-Seq Target Genes in RS4;11 and SEM Cells, Related to Figure 1

Genes (1269): RNF135, RSL24D1, PDS5A, CCM2, MLH1, CRYL1, H4C13, TM9SF3, MDM2, HOXA7, KPNA3, RBM48, VPREB3, NUP88, UBE2J1, MCFD2, KRAS, BRI3BP, SH3GLB1, USP13, ANP32E, ZMYM5, TTPA, BLOC1S5, TK2, NUDCD2, GTF2A1, TSNAX, TTC17, PPP2R5A, RPL9, MAPKBP1, SERBP1, NFKBIZ, RMI1, ARPP21, H4C5, ARHGAP15, FAM76B, SAV1, CCN2, BBIP1, H2AC18, CENPP, ARHGAP12, PEX1, AFF4, RMDN1, ST6GAL1, KIAA1958, CDKL1, RGMA, LDLR, GOLGA1, STRAP, PBX3, SLTM, UBA3, CCDC149, PRSS12, GATAD1, CAMKMT, TBC1D5, AHCYL2, EVI2A, NUDT3, TUT4, HIPK1, FOXN2, HSPE1, FAM120AOS, TTBK2, FAM135A, ARNT, RESF1, ANKIB1, PDPN, VRK2, H1-2, TOR1AIP1, TAGAP, GPM6B, EFCAB7, PIGN, FAM78A, EIF3E, PARP8, CCND3, H3C4, STAG1, LMO4, PSIP1, CFL2, SMAP2, SMYD2, SPATS2L, RASSF3, PTP4A1, APPL1, QKI, HOXA9, ELOVL5, SLC25A40, QTMAN, MAP3K7CL, HNRNPA3, NCKAP5, TBC1D15, ATG12, HIBCH, NIPSNAP3A, MOB4, ZFP91, RCBTB2, SREK1, HSDL2, CLEC14A, KANSL1L, SLC44A2, SRSF1, C9orf40, MINDY2, PDIA4, H2AC6, CKAP2L, H2BC14, TMEM167A, H3C2, SLA, TCL1A, TPK1, KLHL2, JAK2, CDCA7, SNX5, RAP2B, NUDT4, TAPT1, NEMP2, LBR, NOCT, TCEA1, PPAT, DAD1, ERBIN, NUCKS1, NDUFV2, H3C3, TBC1D14, CKAP2, TUBD1, MSMO1, TMEM123, CNST, HIF1A, ZNF280D, LRRFIP2, PDS5B, MBNL3, RAB33B, RNASEH2B, LY86, CCT5, FNDC3A, ATXN7L1, STIL, MAT2A, ARHGEF6, RSRC2, PPM1K, KDM2B, KIF18A, CAMLG, PRICKLE2, UBQLN2, ST8SIA4, H1-5, NLN, L3HYPDH, HMGCS1, ASPH, ERLEC1, CRISPLD1, HNRNPUL2, PMAIP1, LYN, CEP43, NUDT4B, SLC25A23, MGA, H2BC21, LYPLA1, GCSAM, EMC2, SENP6, DEPDC1B, CTPS1, MND1, HMGXB3, POLR1F, LPAR6, IL1B, H1-3, TMX4, WDR1, PPP1CB, NHLRC3, ETNK1, METTL15, AP3S1, MGME1, TMSB4X, LRRC8B, WEE1, UCK2, SGTB, SLC1A4, TMCO1, DOCK7, WBP4, AMACR, DDB2, CDC50A, TMEM87A, SLAIN2, WT1, ZNRF1, EP300, MDN1, PROM1, CPSF3, PDE4DIP, ATOSA, EDEM1, ZNF706, SSBP2, RSBN1, KIAA0040, ARPC2, CHD2, ARHGAP5, FMNL2, BORA, HOXA6, WIPF1, CTBS, HNRNPH3, SRSF11, CISD2, DDX5, PXK, ASB3, POU2AF1, TMBIM4, NSMAF, USP1, TIGD6, VPS29, MLC1, PRKAG1, PIKFYVE, CDKN1B, PROSER1, RHOT1, B3GNT2, CCDC90B, RASSF5, TBC1D7, CHIC2, DCLRE1C, HNRNPR, DERA, STAM2, IRAG2, ORC6, RNF220, MEIS1, LIN54, VPS13A, DTD2, ZNF217, SLC12A2, DICER1, H3C12, LCP1, TLR10, CEP70, TRAF3IP2, BAG2, PAPOLA, CIC, C21orf91, ANO6, ATP2B4, DEPDC1, SMARCC1, NIN, CARHSP1, ESCO1, KIF13A, ABHD4, METTL16, SRGN, AGTPBP1, HSPD1, WNK1, GANC, BCLAF1, RYBP, MIER1, HELLS, ADH5, MAPK6, H2BC9, ZFHX3, GNAI3, TFB2M, ARL5B, PPM1B, ZCCHC7, USP38, BLM, CDKN2C, ARHGDIB, DPT, CHAC2, LEPROTL1, POLR3G, ARHGAP25, ENOPH1, DYRK1A, SMAD9, H2AC8, MAT2B, FOXP1, PLAC8, NSMCE3, VPS26A, PPP1CC, RASSF1, FBXW4, COX16, H2AC14, CD2AP, ARID4A, ARID4B, FDFT1, COX20, ATXN1, TRIM25, MTDH, PCNA, DIAPH2, IPMK, FAM120A, RFESD, PNP, H2BC15, HMGN1, ITGB3BP, RHOBTB3, ZKSCAN3, BTG1, NAA38, H4C8, CAND1, CISD1, MIS18BP1, PAN3, RRAGA, SIAH1, GNB4, UBAC2, PUS10, TUBA1B, CARNMT1, MRPL1, HMGB2, EZR, TARBP1, NAA16, GPR137C, RCC1, TMCC1, RHBDD3, SERINC5, EBF1, AZI2, MMAA, BAZ1B, SETD5, RO60, WDHD1, KLLN, WDR74, IFIT2, TFRC, CASD1, TSHZ1, AGRP, ERC1, SLC7A11, E2F8, EBPL, ZNF266, MYC, DIS3L, PRDM2, INTS13, BAHCC1, NUP205, SLC35D1, PKN2, H2BC11, NAP1L4, GBE1, H3C10, SLC20A1, SUPT4H1, ACTR3, RIMKLB, DEGS1, DMWD, ZBTB35, ATP2A2, YBX1, S1PR4, HMMR, ADAMTS6, SOX4, RRM2, PRDM10, AUTS2, BAG1, EGLN1, HP1BP3, PAX5, H4C9, SLC30A7, YEATS2, GTPBP3, FASTKD1, HOXA10, RFX7, REL, GNG5, ANXA2R, CLASP1, CUL3, BTBD7, H4C12, CCNE2, LNPK, TASOR2, RWDD4, PRKCE, UBN2, FNIP2, SRP72, FLT3, STT3B, BICD1, TAB2, IL7R, ZNF22, CDC42SE1, M6PR, NCAPG, CNOT8, HAUS4, H2AC13, PICALM, ATAD2B, H3C11, FLI1, TRA2B, HHEX, RFX8, TSGA10, RTN4, H2AC19, MCU, FDX1, HPS4, VEZT, OTUD4, VPS13C, RNF125, RBPJ, PI4K2B, POMP, EPM2AIP1, ZBTB10, HSPA4, IDE, PREPL, HEXB, ARRDC3, TTC7A, MAP1LC3B2, H2AC12, IRF2, CCDC50, C9orf85, ATP10D, GUCY1A1, MAP4K4, UBL3, PCED1B, MLLT10, XYLT1, AFF1, CYTIP, HLX, NPAT, MANBA, SNU13, SMC4, TTC33, GYPC, LRBA, CEP57, RNF19A, SMCHD1, GLUL, SH3BGRL, EXOC5, GALNT2, C12orf60, H1-4, N4BP2, ELOC, KCTD20, PTPRR, OSGEPL1, PLD1, IKZF2, WDFY4, APOLD1, ERO1A, RAG2, SAP30, UBXN7, H2AC4, MAPK1, EXTL2, ARID5B, CTCF, KCMF1, RAG1, BCAS4, TGFBR2, KMT2E, LILRB4, GPR63, SYT1, UGCG, CD53, PPA2, CCNA2, TSPOAP1, AEBP2, THAP5, CAPZA1, H2AC21, OXR1, RBM34, SCFD1, CAT, SNTB1, VWA8, RSBN1L, DARS1, PBLD, EIF4A2, AKAP9, TRAPPC8, PRMT3, WDR91, DNMT1, KBTBD3, CCDC117, TTC13, KLRK1, BRCA2, RBM39, UTS2B, LIPT1, RNF168, TRIM13, IGFLR1, PIAS1, OSR2, CGGBP1, AP4E1, GPR18, STK17B, PPP1R21, SLC22A16, VGLL4, ANGPT1, GABPA, MAPK14, ATM, PLCB1, HOMER1, ANXA4, TBXAS1, MLLT11, EMSY, GREM1, CD55, ITGB1BP1, ATP11B, DNAJC13, POGLUT3, DCAF16, ZNF143, CELF2, TMEM243, TBC1D31, LIAS, R3HCC1L, MSI2, NOL8, ITM2B, H2BC12, PHC3, H2BC17, LMO2, TCF12, PPP3R1, ADAM10, RELCH, AKIRIN2, NFKB1, MAML3, PPP2R5C, ETS2, SDHAF3, SETD1B, MBNL1, ACADM, PRDM15, FGF9, MTREX, TRDMT1, SESTD1, DECR1, EFCAB5, JARID2, PDHX, FCHSD2, UCHL5, ZBED3, TAF1D, STAM, MORC3, HNRNPA1, PPFIBP1, ZNF70, H4C3, AAK1, RPAIN, WBP11, SLC11A2, CLCN3, PIK3CG, KPNA1, SYPL1, PTDSS1, PSMC2, MGST2, GPD2, EZH2, HIVEP2, FNBP4, RPS27L, CDK6, PEX2, LNP1, ARL5A, BBX, RANBP9, SESN1, SPRY2, LAMP5, SRI, MBNL2, PPM1D, UFL1, MTERF3, VCPIP1, TRAPPC2, DMTF1, H4C2, PTEN, DIPK1A, CXCR4, LPAR5, USPL1, RPL41, LAPTM4A, ST7L, ADAM17, ARHGEF12, SIAH2, VAV3, TXNDC16, TIA1, TSLIG3A, CASP8, SMC2, LPXN, DNAJB6, CLN6, RAPGEF6, SPIN4, ATP5PF, MYCBP2, MTR, OSBPL1A, H4C11, SPN, GMNN, ABHD15, NFIL3, MATR3, CENPV, IFTAP, CAST, TWIST1, UBE2H, CDK1, ESYT2, LNPEP, ERGIC1, LRRC34, GNAQ, GUF1, WDPCP, H2AC16, KDM6A, TMPO, SKAP2, MID1IP1, CD96, LDHB, H2AC11, CCNJ, PHIP, TMEM71, ABHD17B, MYB, PRR11, PCMTD1, ENDOD1, ETS1, ARL6IP5, ABCB4, C3orf38, LDLRAD4, PGRMC2, LIMA1, HIPK3, FUT4, SHOC2, EED, MYBL1, MBLAC2, ATL1, BMP2K, DUSP22, B2M, CITED2, TOPORS, C11orf65, BCL7A, ADK, DEK, CTSC, CEBPG, SYK, EMB, TOP2A, PDCD4, CHMP5, COP1, TRIM22, TOB1, MIDEAS, ZC3H12C, CCNG1, RBBP8, ANO8, HMGB1, AMOTL1, MAP2K5, SUSD6, CD69, GOLIM4, EID1, MAD2L1, DCAF6, GAB2, CERS6, KNTC1, NAA50, HADH, PIK3AP1, H2AC15, HSD17B12, LMBRD2, UBR5, TTC32, IFT80, CEPT1, NIPBL, DNAJC3, QSER1, HSP90B1, ADGRA3, AP1AR, BPGM, RAB9A, MAP3K20, ZBED5, SMIM14, NEURL1B, KDM3B, HMGN3, C2orf42, SDCBP, TMEM248, OFD1, SUN2, NEK7, MEX3C, VPREB1, ZNF425, SOS1, YBX3, SEPHS1, CYFIP1, RAVER2, LMNB1, C4orf33, UBASH3B, CCDC18, ZFX, GGPS1, ZNF107, CBX5, IGF2BP3, BACH1, ZNF367, FOXK2, SKP2, EEIG2, HAUS2, PCDHGC3, CEP95, H3C6, DBF4, ABRACL, TOP2B, DNM1L, SCLT1, CCNI, BKGD, UNC79, FGFR1OP2, DDHD1, MEF2A, SPEN, CMTM6, PAK2, FKBP5, SKIDA1, INO80D, ERCC5, H2BC3, DNAJB9, SGMS1, ZNFX1, EFCAB13, SETDB2, KIF11, PEX13, CRIM1, CLIC4, TXNDC12, NRROS, RBM12B, MAN1A2, ATP8A1, G2E3, OGT, CEP57L1, TP53BP2, FRY, PHTF1, CDK12, PCNX4, SQLE, HNRNPU, POLDIP3, RB1CC1, SMAD1, H3C8, UBE2E3, H2AC7, CNOT6L, UBALD2, PPP1R12A, C5orf24, NRIP1, BCL6, REEP3, ANAPC10, RPRD2, MCUB, C1QTNF4, SGK3, NRF1, EBAG9, ACTG1, PELI1, H2BC13, CAB39L, ATPSCKMT, FRMD4B, CAMK2D, LRR1, CCPG1, COX18, CSTF3, NUCB2, VPS13B, NEGR1, TNFSF13B, SLAIN1, NRP1, PARP1, AASDHPPT, USP53, DUSP1, XBP1, CDC7, ATF1, AFF3, IGLL1, MDH1, STIM2, MED13L, PPP4R3A, PCNX1, NDUFS5, CCDC186, ABCD2, PRKAA1, SRSF8, MARK1, ARPP19, NIPAL2, ZMYND8, ITGA4, TTC39C, WDR76, BRIP1, ING1, IGF2BP2, TMEM64, PPAN, KRIT1, PSMA1, FPGS, H2AC17, SCAF11, RCSD1, VPS35, USP12, FAIM, IL10RB, UNK, BCOR, CHD1, BACH2, IKZF1, ARV1, TNPO1, MCOLN2, USP15, FBXO7, ATP1B3, HMGN5, CPNE8, BCL2, CLEC2B, USP33, CARD8, NDUFC1, WDR33, ABCE1, SPTBN1, TMEM41B, CLEC2D, FBXO30, DNAJC27, TAF12, ZCCHC8, GPBP1, CHD1L, TOMM20, REST, CHST11, ERG, GPR65, ATF7, FOXO3, SNX13, ZC3H13, PTAR1, DIAPH1, TOMM70, PIAS2, SF3B1, GPCPD1, MAP4K5, BIRC6, MAN2A1, ATP6V0D1, UBXN2A, DIPK2A, SLFN11, SUCO, TLR1, RUNX1, PXT1, GSTO1, UBA2, GPR150, JMJD1C, TRMO, EXOSC8, CD38, TRIM24, FEM1C, STAG2, ADAT2, HNRNPK, MKLN1, TRIM37, ARID2, STAU1, MEF2C, EVL, ZC3HAV1, GIN1, LSM14A, KLF6, SPART, DHX29, NEDD1, EPM2A, PTGER4, ALG5, RHOH, H2AC20, MRPS30, GLRX5, AMPD3, H4C1, SUPT3H, ADPRM, RB1, PLK4, NAA15, MPHOSPH8, PTGR3, TIFA, APBB1IP, ZC3H12D, H2BC5, CPEB2, TASL, PAICS, PITPNC1, NSRP1, PIK3CA, TGIF1, ATRNL1, CTBP2, TMED5, BORCS5, TNFSF4, MPC2, FBXL5, TNFAIP8, SSH2, UBR4, ARHGEF7, PRIMPOL, ATL2, HMHB1, SCML4, TXNIP, CDC42SE2, LRIG1, SLC25A30, USP3, FBXW7, CLTC, RAD21, DENND4A, ARF6, FAF1, CRLF3, ZEB2, COMMD3, CCNH, RGS1, RHEB, H4C4, PCNP, DRAM2, CDK14, CUL1, USP47, EIF4ENIF1, KCNQ5, CREB1, TRAPPC11, PRDX1, ARHGAP21, DGKD, MYL12B, SRP54, TBL1XR1, ECHDC1, FGD6, JKAMP, INTS7, MPZL1, INSIG1, SCO1, H3C7, PHKB, DRC8, H4C6, PELI2, NUP160, HNRNPDL, MAD2L2, PEX3, ELF1, PTPRC, SRSF3, MSL2, ETV6, RUNX2, MTO1, ZNF398, DAGLB, CPM, TICRR, PSMG1, SUPT20H, REV3L, RFK, PLGRKT, SPIN1, ITFG1, CASP3, CC2D2B, B3GALNT2, EIF2AK4, DR1, TPM3, ARID1B, FBXO5, SRPK1, BST2, NT5C2, SKA2, LRRC8C, NCOA7, FBXO11, RRM1, RASGEF1B, DTL, KDM1A, METAP1, UBE2D3, TWF1, GALNT7, ZNF770, GLRX, SCAF4, STK38, APIP, SLC3A2, GOLPH3, FCMR, NNT, USP49, GABPB1, RNFT1, ABCC1, CREB3L2, BLK, ZHX2, MIA2, PLCL2, HECTD1, ZFAND5, ZFP30, HSPA8, TDRD3, BCAT1, UHRF1, THAP9, CEP120, RAP1GDS1, SLC38A1, ARF4, CAPRIN1, ZFP36L1, CPSF6, PPAN-P2RY11, BTF3L4, RGS2, GDI2, FBXO33, LRRC40, ATP6V1A, RPS6KB1, ZC3H10, MDFIC, C1orf21, PALM2AKAP2, RAD9B, CSE1L, LUC7L2, NSUN6, UHRF2, SOCS4, EWSR1, E2F2, AP5M1, CHORDC1, FBXL4, BCL11A, PPP4R3B, UVRAG, MZT1, PPP3CC, ZNF566, RBM26, LRRC57, IRF2BP2, MCL1, LEF1, NR3C1, XRCC4, ELOVL6, OR2B6, HDAC9, C5orf34
Column: mmc1.xls-AF4_prom_RS411-AF4_prom_RS411
Caption: (Figures 1B–1D). We identified 603 gene targets that met all three criteria (Figure 1D; **Table S1**)  Table S1. MLL-AF4 ChIP-Seq Target Genes in RS4;11 and SEM Cells, Related to Figure 1

Paper: PMC3607232 (part 2 of 8)
